Paper: PMC2733213
Source: Rummagene, which extracts columns of genes from supplementary tables. Genes are given as human symbols even where the study used another organism, and not in the table's order.

Column: v1.xml-TABLE_3-Gene
Genes (9): ATP2C1 CLDN1 DEK DTX3L ITGAV MAL PIK3R4 SLC25A36 SYCP2

Column: v1.xml-TABLE_4-Unnamed_1
Genes (65): ADGRL1 AIF1L APOL1 ATP13A3 ATP2C1 B2M BTG3 CCDC14 CDH17 CDH3 CFD CLDN1 CLEC2B COL3A1 COL4A1 COL7A1 DEK DTX3L EFNA1 FGB GABRE GMPS GPR87 GTF3C1 HLA-F HLTF IFNGR1 IGFBP6 IGFBP7 ITGAV KRT4 LPCAT2 LTB LUM MAL MCM2 MELK MMP11 MPI MYL4 MYO1B NIBAN2 NMI PAWR PCNA PGAP6 PIK3R4 PRSS2 PSMB9 PTPN12 RRAD RSRC1 RTRAF SLC16A9 SLC25A36 SLC44A2 SPARC SPP1 SRPX STAT1 STAT3 SYCP2 TINAGL1 TP63 VAT1

Column: v1.xml-TABLE_5-gene_symbol
Genes (15): CLDN1 CLDN3 CLEC2B DSC3 FGFRL1 GABRE GALNT10 MLPH MUC5B NECTIN1 PGAP6 PIGR PLAGL1 TFF1 TP63
